Paper: PMC9507750
Gene lists read by software from the paper's tables and supplementary files (Rummagene). Names were converted to human gene symbols, whatever the organism studied; row order is not kept.

Column: IJD2022-3316313.nxml--Seed_node
Caption: MAPK3, one compound with NDUFA9, one drug with GOT2, and one compound with MDH2. **Table 4**  A list of approved drugs in the drugbank database acting on some of the hub genes in primary ameloblastomaTargetFGFR1MMP14SNAP25PDGFRBFYNPRKCAP4HA1CACNA1CAPOENR3C1RAC2B, activator/agonists/cofactor/inducer (drugbank ID) for downregulated genesNDUFA9GOT2MDH2ANXA1MAPK3ADRB2
Genes (12): ADAMTS10 ALDOA KRT10 MAPT PDGFA PPL PPP2R5A RAD51 SERPINH1 THY1 TPI1 TUBA4A

Column: IJD2022-3316313.nxml--TF
Genes (17): E2F4 EGR1 FOXM1 GPD1 GTF2I JUND KLF4 MYB NANOS1 NFYA PDLIM5 PLAG1 RELA SIN3A TFDP1 UBB YOD1

Column: IJD2022-3316313.nxml--A_inhibitor_antagonists_blocker_drugbank_ID_for_upregulated_genes
Genes (17): ADRB2 ANXA1 APOE CACNA1C FGFR1 FYN GOT2 MAPK3 MDH2 MMP14 NDUFA9 NR3C1 P4HA1 PDGFRB PRKCA RAC2 SNAP25
